Paper: PMC10951506
Gene lists read by software from the paper's tables and supplementary files (Rummagene). Names were converted to human gene symbols, whatever the organism studied; row order is not kept.

Column: main.nxml-Table_1-GENE
Genes (13): SYNE1, FA2H, PYGM, PIGN, SPEG, RAB3GAP1, NAGA, PRF1, ALG9, GAA, CLN6, PRKDC, CNTNAP1
